Paper: PMC9741599
Source: Rummagene, which extracts columns of genes from supplementary tables. Genes are given as human symbols even where the study used another organism, and not in the table's order.

Column: 41467_2022_35331_MOESM4_ESM.xlsx-Fig_1b-Unnamed_1
Genes (5): ADAM10, ADAM12, ADAM17, ADAM19, ADAM8

Column: 41467_2022_35331_MOESM4_ESM.xlsx-Fig_3d-Genes
Genes (118): AATF, ABHD8, ACSL6, AKAP12, ALDH1A1, ANKRD1, AOC3, APOE, ARID5A, ASPRV1, ATIC, ATP2A2, BRD2, CALCRL, CAVIN2, CCL24, CCL8, CD200, CHD6, CLCF1, CLCN1, CNGB3, CNTNAP1, CPEB3, CX3CR1, CXCR2, CYP1A1, CYP2U1, DDX21, DNMT3A, DPP4, DUSP5, EIF3B, EIF4EBP1, ERCC1, ESD, FABP4, FGD5, FNIP2, FPGS, FPR2, FTSJ3, GAPDH, GDF15, GPR34, GRWD1, GSTA1, HIF1A, HMGA1, HPGD, IGFBP6, IL17RA, IL1R2, IL1RN, ING5, INPP5B, ITGB4, ITPKC, ITPR2, KCNE4, KCNV2, KDR, LRTM1, LTBP4, MANEA, MTDH, MVP, MYC, MYO6, NBL1, NHP2, NOB1, NOP58, NOX4, NPPB, NR4A3, NUCLEOLIN, NUDT4, PDE4B, PDGFD, PGS1, PLA2G5, PLEC, PLTP, PPP1R15A, PTPN23, PUS7, RBM3, RDH10, RGMA, RNASE4, RNF19B, RRAS2, RSAD2, RTP3, SELE, SELP, SHB, SIK1, SLC16A10, SLC20A1, SLC25A29, SLC2A1, SLC35E1, SLC38A2, SLC7A11, SLCO2B1, SOCS3, SPHK1, ST8SIA4, STARD5, TET1, TIMP2, TIPARP, TMBIM1, WDR4, WDR43, WNT5A
